Paper: PMC13778779 (part 2 of 2)
Source: Rummagene, which extracts columns of genes from supplementary tables. Genes are given as human symbols even where the study used another organism, and not in the table's order.

Column: ACEL-25-e70838-s004.xlsx-figS2G-NPC-up-replicative-senescence
Genes (1601): AADACL3, ABCA1, ABCA12, ABCA13, ABCA5, ABCB10, ABCC10, ABCC3, ABCD1, ABCG2, ABI3, ABLIM1, ABLIM2, ABLIM3, ABTB2, ACADL, ACAP3, ACAT2, ACER2, ACHE, ACOT12, ACOT7, ACOX2, ACTA1, ACTA2, ACTB, ACTC1, ACTG2, ACTN1, ACTN4, ACTR3, ACTRT3, ADAM12, ADAM19, ADAM9, ADAMTS1, ADAMTS15, ADAMTS17, ADAMTS4, ADAMTS5, ADAMTSL1, ADAMTSL3, ADAP1, ADCY10, ADGRE5, ADGRG1, ADGRG6, ADGRL4, ADM, ADM2, ADPGK, ADPRHL1, ADRA1B, ADTRP, AFAP1, AFF2, AFF3, AFP, AGRN, AHNAK, AHNAK2, AIFM2, AJM1, AJUBA, AK1, AKR1B10, AKR1B15, ALCAM, ALDH1A3, ALDH1L2, ALKBH8, ALPK2, AMDHD2, AMER2, AMOTL1, AMOTL2, ANAPC2, ANGPT1, ANGPTL2, ANK1, ANK2, ANKRD1, ANKRD33B, ANO4, ANTXR2, ANXA1, ANXA2, ANXA3, ANXA4, ANXA5, ANXA8, AP1M1, AP1S3, AP2A2, AP4E1, AP5S1, AP5Z1, APOB, APOD, AREG, ARFRP1, ARHGAP10, ARHGAP18, ARHGAP21, ARHGAP23, ARHGAP24, ARHGAP40, ARHGDIA, ARHGDIB, ARID3A, ARID5B, ARSJ, ARVCF, ASCC3, ATAD3A, ATAD3B, ATF3, ATF5, ATG4A, ATOSB, ATP10D, ATP1B1, ATP6V0D1, ATP6V0E1, ATP6V1C1, ATP6V1D, ATP9A, ATPSCKMT, ATXN1, AXL, AZIN1, B3GLCT, B3GNT8, B4GALNT2, BAG1, BAG2, BANK1, BAZ1A, BBS9, BCAR1, BCAT1, BCL2L1, BEST3, BHLHE40, BIVM, BLCAP, BLOC1S2, BMAL1, BMAL2, BMP1, BMP2, BMPR1B, BNC1, BOK, BORCS7, BORCS8, BRIP1, BRMS1, BRMS1L, BST1, BTBD10, BTBD19, BTBD6, C11orf87, C12orf75, C19orf47, C1QL2, C1QL3, C1QTNF1, C1QTNF2, C1S, C1orf226, C2CD2L, C6orf15, C6orf52, C7orf57, CA13, CACNA1D, CACNA2D1, CACNA2D3, CACNG4, CADM1, CADPS, CADPS2, CALB1, CALCA, CALCOCO1, CALD1, CALHM5, CAMK2D, CAMK2N1, CAP1, CAP2, CAPN13, CAPN2, CAPNS1, CAPS2, CARD10, CARS1, CASP10, CASP3, CASP8, CASQ1, CASZ1, CAV1, CAV2, CAVIN1, CAVIN2, CAVIN3, CC2D1B, CCDC50, CCDC60, CCDC68, CCDC92, CCN1, CCN2, CCND1, CCND2, CCNJL, CCR7, CD109, CD177, CD36, CD44, CD47, CD8A, CD99, CDC42BPA, CDC42BPG, CDC42EP1, CDC42EP3, CDC6, CDCP1, CDH10, CDH13, CDH2, CDH5, CDH6, CDH8, CDIN1, CDKN1A, CDKN2B, CDKN2D, CDYL2, CEL, CELF2, CENATAC, CENPI, CENPT, CEP170B, CEP19, CER1, CFAP100, CFAP107, CFAP157, CFAP410, CFAP45, CFAP46, CFAP69, CFD, CFTR, CGB7, CH25H, CHAC1, CHADL, CHD9NB, CHMP4C, CHRNA9, CHST15, CHST2, CHST3, CHST7, CHSY3, CIDEA, CLCA2, CLCF1, CLDN23, CLEC16A, CLIC1, CLIP1, CLIP4, CLMB, CLMN, CLRN1, CLSTN2, CLSTN3, CLTB, CMBL, CMTM3, CNBD2, CNN1, CNTN2, CNTNAP3, CNTNAP3B, CNTNAP3C, COL11A1, COL12A1, COL16A1, COL17A1, COL18A1, COL19A1, COL1A1, COL1A2, COL27A1, COL3A1, COL4A3, COL4A4, COL5A1, COL5A2, COL6A3, COL7A1, COL8A1, COMMD9, CORO2B, COTL1, COX7A1, CPA4, CPE, CPEB2, CPM, CPNE4, CPT1A, CPXM2, CREB5, CRELD2, CREM, CRHBP, CRIM1, CROT, CRPPA, CSDC2, CSF1, CSGALNACT1, CSH2, CSMD3, CSNK1G1, CSPG5, CSRNP1, CSRP1, CST3, CSTA, CTDSPL, CTIF, CTNNA3, CTNS, CTTN, CUBN, CUEDC1, CX3CL1, CXCL1, CXCL14, CXCL8, CXCR2, CXCR4, CYFIP2, CYGB, CYP2J2, DACH1, DACT1, DAPK3, DAPP1, DBNL, DCC, DCPH1, DDA1, DDAH1, DDR2, DDX39A, DDX49, DENND2A, DENND2B, DENND3, DENND5B, DGKA, DGKI, DHX34, DIAPH3, DIO2, DISC1, DKK2, DKK3, DLC1, DLG5, DLK1, DLK2, DMAP1, DMP1, DMTN, DNAH5, DNAI3, DNAJC22, DNAJC5, DNAJC6, DNM3, DOCK10, DOCK3, DOCK8, DOLK, DPYSL4, DQX1, DRAM1, DRAXIN, DRD2, DSCAM, DSCAML1, DSEL, DSG3, DTNA, DTWD2, DUSP10, DUSP14, DUSP5, DUSP8, DYNC2I2, DYNLT3, DYNLT4, E2F7, EBI3, EBNA1BP2, ECE1, ECM1, EDA2R, EDEM1, EDIL3, EDN1, EEIG1, EFCAB10, EFCAB6, EFNB2, EFR3A, EGF, EGFR, EHD1, EHD2, EIF2AK3, EIF5, ELAC1, ELFN1, ELK3, ELL, ELMO1, EMC1, EMILIN2, EMP3, ENPP1, ENTPD6, EOGT, EPAS1, EPDR1, EPHA2, EPHX4, EPPK1, EPS8L2, ERICH5, ERRFI1, ESAM, ESR1, ESRRB, ESYT1, ESYT3, ETS2, ETV7, EXO5, EXOC7, EXTL3, EZH2, EZR, F2RL2, F3, F5, FABP5, FADS3, FAM107B, FAM110B, FAM174B, FAM219A, FAM241A, FAM43A, FAM50A, FAM78B, FANK1, FARS2, FAS, FAXC, FBLIM1, FBLN5, FBN1, FBN2, FBXL18, FBXO2, FBXO9, FCSK, FDXR, FERMT1, FERMT2, FERRY3, FETUB, FGF1, FGF16, FGF2, FGFBP1, FGFRL1, FHL2, FHL3, FICD, FJX1, FLG, FLNA, FLNB, FLNC, FLRT2, FLRT3, FLVCR2, FLYWCH1, FMN1, FMNL3, FN1, FOSL1, FOSL2, FOXC2, FOXD1, FOXI3, FOXJ1, FOXL1, FOXL2, FOXL2NB, FOXQ1, FOXS1, FRK, FRMD3, FRMD4A, FRMD6, FRMPD2, FSCN2, FTL, FURIN, FXYD2, FYB2, FZD4, G0S2, GABBR2, GADD45A, GADD45B, GAL, GAL3ST4, GALE, GALNS, GALNT5, GALNT7, GALR1, GAMT, GAP43, GARIN1B, GAS2L1, GAS7, GASK1B, GATA3, GBA1, GBE1, GBP1, GBP2, GBP3, GCLM, GCNT4, GDAP1, GDNF, GDPD5, GEN1, GFOD1, GFPT2, GGT6, GJB2, GJB3, GJB5, GJB6, GJD2, GLIPR1, GLIPR1L1, GLRX3, GLTP, GMPPB, GNA11, GNA14, GNG2, GNGT2, GON7, GPAT3, GPC1, GPC4, GPC6, GPER1, GPR141, GPR158, GPR176, GPR39, GPR87, GPRC5A, GPSM1, GPT2, GRB14, GREB1L, GREM1, GREM2, GRHL3, GRIA1, GRK4, GSAP, GSDMA, GSG1, GTF2H1, GULP1, HACD1, HAL, HARS1, HBEGF, HECTD2, HECW1, HEG1, HERC4, HERPUD1, HES1, HES2, HFE, HGSNAT, HHAT, HHIPL1, HIVEP3, HKDC1, HMGCLL1, HMOX1, HMOX2, HOMER2, HPCAL1, HPD, HRAS, HRNR, HS3ST2, HS6ST2, HSDL2, HSPA4L, HSPA5, HSPB8, HYAL3, HYDIN, ICOSLG, IDH3A, IER3, IER5, IER5L, IFFO2, IFI6, IFIT2, IFIT3, IFRD1, IGF2R, IGFBP5, IGFBP6, IGFBP7, IKBIP, IKZF3, IL11, IL13RA1, IL17RA, IL1A, IL24, IL32, IL4R, IL6, IL6R, IL6ST, IL7R, ILDR2, INA, INHBA, INKA2, INPP1, INPP5A, INSM1, IP6K3, IQANK1, IQCE, IQCJ-SCHIP1, IQGAP3, IRAK1, IRGQ, IRX4, ISG20, ISL1, ISL2, ITGA2, ITGA3, ITGA9, ITGAV, ITGB1BP1, ITGB4, ITGB5, ITIH5, ITK, ITM2B, ITPKC, ITPR2, ITPR3, ITPRID1, ITPRIPL2, JADE2, JAG2, JOSD2, JPH2, JPT1, JPT2, JUN, KANK3, KAT2A, KAZN, KCNE3, KCNE4, KCNF1, KCNG1, KCNH1, KCNJ15, KCNJ6, KCNK13, KCNMB1, KIAA0319, KIAA0753, KIAA0825, KIAA0930, KIAA1217, KIF1A, KIF26B, KIF7, KIFC3, KIRREL1, KITLG, KLF5, KLF6, KLF7, KLHDC7A, KLHDC8A, KLHL33, KLHL34, KRABD3, KRCC1, KRT15, KRT17, KRT18, KRT8, KRT80, KSR1, LACC1, LAD1, LAMA5, LAMB3, LAMC2, LAMP3, LAMP5, LASP1, LBR, LCAT, LCMT2, LCP1, LCTL, LDLRAD4, LDLRAP1, LEFTY1, LEFTY2, LEPROT, LGALS1, LGALS12, LGALS3, LGALS7B, LGR6, LHCGR, LHX8, LIF, LIMS1, LIMS2, LIX1, LIX1L, LMNA, LOC102723996, LOC122539214, LONRF2, LONRF3, LOX, LOXL4, LPAR6, LPIN3, LPP, LRAT, LRATD1, LRP1B, LRRC17, LRRC3, LRRC8A, LRRN2, LRRN4, LTBP2, LY6K, LYPD1, LYPLA2, LYST, MAB21L4, MAFF, MAFG, MAFK, MALT1, MAMDC4, MAN1A1, MAN1C1, MAP10, MAP1A, MAP1B, MAP3K14, MAP3K5, MAP4K4, MAP7D2, MAPK11, MAPKBP1, MARCHF4, MAST4, MAX, MBNL1, MBOAT1, MCAM, MCC, MCF2, MCHR1, MCOLN1, MCTP1, MDFI, MDFIC, MDM2, ME1, ME3, MECOM, MED15, MEF2C, MEGF6, METAP1D, MFAP3L, MFAP5, MFSD1, MGAT4C, MGAT5, MGAT5B, MGLL, MICAL1, MICAL2, MICALL1, MICALL2, MIMS2, MINK1, MITF, MLPH, MMP1, MMP10, MMP14, MMP19, MOB3A, MORC4, MPC1, MPZL2, MR1, MRAS, MRGPRF, MROH1, MRPL1, MRTO4, MSC, MSRB3, MTCL1, MTMR10, MTMR11, MUC19, MUS81, MVB12B, MVD, MX1, MXD1, MYBBP1A, MYBPC3, MYH15, MYH9, MYL6, MYL7, MYL9, MYO16, MYO5C, MYOCD, MYOF, MYPN, NABP1, NACC2, NADSYN1, NAGPA, NANP, NAT1, NAV3, NBL1, NBPF1, NBPF14, NCF1, NCF2, NCLN, NCOA5, NCS1, NCSTN, NDOR1, NDST3, NDUFAF8, NECTIN1, NECTIN3, NECTIN4, NEDD4, NEFL, NEK11, NEK6, NELL1, NES, NETO2, NEXN, NFASC, NGF, NGFR, NHLH2, NHSL1, NIBAN1, NIBAN2, NIPAL4, NKX2-5, NLRP1, NLRP10, NMRK1, NOCT, NODAL, NOX3, NOX4, NPAS3, NPBWR1, NPC1, NPPB, NPY, NPY2R, NQO1, NR3C1, NRCAM, NRG1, NRIP3, NRK, NRP1, NRP2, NSUN2, NT5C2, NT5E, NTN1, NTN4, NTNG1, NTRK2, NUAK1, NUAK2, NXPE3, OAS1, OAS3, OCIAD2, OCLN, ODAPH, ODC1, OFD1, OGFRL1, OLAH, OR10A3, OSBP2, OSBPL3, OSBPL7, OSCP1, OSMR, OSTF1, OTUD6B, OVCH2, PACSIN3, PADI1, PADI2, PADI4, PAG1, PALLD, PALM2AKAP2, PAMR1, PAPPA2, PAQR3, PARD3B, PARM1, PARP12, PARP4, PARP9, PARVA, PARVG, PCDH15, PCDHA12, PCDHA7, PCDHAC2, PCDHB11, PCK2, PCNX3, PCYT1A, PCYT2, PDE4D, PDF, PDGFB, PDGFC, PDLIM2, PDLIM3, PDLIM5, PDLIM7, PDP1, PDPK1, PDSS1, PEA15, PEAR1, PGCKA1, PGF, PGPEP1, PHACTR2, PHC2, PHEX, PHF19, PHLDA1, PHLDA2, PHLDA3, PHTF1, PICALM, PICK1, PID1, PIDD1, PIEZO1, PIGQ, PIH1D2, PIK3AP1, PIP4K2C, PIP5K1C, PITPNC1, PITPNM1, PITPNM2, PKD1L1, PKD2, PKHD1, PKP1, PLA2G4D, PLAT, PLAU, PLAUR, PLB1, PLCD3, PLD1, PLEC, PLEK2, PLEKHG1, PLEKHM1, PLEKHN1, PLIN2, PLK2, PLK3, PLLP, PLPPR4, PLS3, PLXNA2, PLXNB2, PLXNB3, PLXND1, PMEPA1, PNMA2, PODN, POF1B, POGLUT2, POLH, POLR3C, POLR3H, POSTN, POTEE, POTEJ, POU2F2, POU2F3, PPL, PPM1D, PPP1R13L, PPP1R14C, PPP1R18, PPP2R2C, PPP2R5B, PPP4R1, PPP4R4, PPY, PRDM1, PRDM8, PRICKLE2, PRKAG2, PRLR, PRND, PRNP, PROM2, PROSER2, PRPH, PRR22, PRR5L, PRSS23, PRUNE2, PSAT1, PSG9, PSMC4, PSME3, PSPH, PSTPIP2, PTAFR, PTGER4, PTGES3L, PTGFR, PTGS2, PTHLH, PTK2B, PTPN14, PTPN22, PTPRE, PTPRH, PTPRM, PTPRN, PURA, PUS7L, PVR, PXDN, PXN, QDPR, RAB13, RAB15, RAB30, RAB31, RAB36, RAB42, RAB5C, RAB6C, RABGGTA, RAD51C, RAD52, RAET1L, RAP2B, RAPGEF1, RASGRF2, RASL10A, RASL11A, RASSF10, RASSF6, RASSF9, RB1, RBBP9, RBM19, RBM24, RBM45, RBMS2, RCAN1, RELT, RERG, RETREG1, RETSAT, REXO2, RFTN1, RGL1, RGS20, RGS6, RHBDF2, RHOB, RHOBTB1, RHOD, RHOU, RHPN1, RIC1, RIC8A, RIN1, RIN3, RIPK1, RIPK3, RND3, RNF128, RNF14, RNF144B, RNF152, RNF19B, RNF39, RNFT1, ROCK2, RPS27L, RPS6KA4, RPS6KL1, RRP36, RRP7A, RTL5, RTL9, RTN4, RUNX1, RUNX2, RYR2, RYR3, S100A10, S100A11, S100A2, S100A3, S100A6, S100Z, SACK1B, SACK1H, SACS, SAMD15, SAMD4A, SAMD9, SARS1, SBDS, SCARF1, SCG2, SCHIP1, SCN2A, SCN2B, SCN3B, SCN4B, SDC1, SDC2, SDC4, SDF2L1, SDSL, SEC61A1, SELL, SEMA3A, SEMA3C, SEPTIN11, SERPINB5, SERPINB7, SERPINB8, SERPINE1, SERTAD4, SESN1, SESN2, SESTD1, SETD7, SFN, SFPQ, SFT2D2, SFXN3, SFXN5, SGCG, SGK1, SH2D3A, SH2D5, SH3RF2, SH3RF3, SH3TC1, SH3TC2, SHB, SHC2, SHC3, SHC4, SHF, SHROOM3, SHTN1, SIAH2, SIN3B, SIPA1L2, SKA3, SKAP2, SLC12A4, SLC12A9, SLC16A12, SLC1A4, SLC22A23, SLC22A3, SLC23A2, SLC25A14, SLC25A16, SLC25A24, SLC25A34, SLC25A45, SLC2A1, SLC2A12, SLC2A6, SLC35D1, SLC35D2, SLC35E3, SLC35F6, SLC35G2, SLC38A1, SLC38A10, SLC38A6, SLC38A7, SLC39A8, SLC3A2, SLC43A2, SLC43A3, SLC44A5, SLC46A1, SLC46A3, SLC4A11, SLC4A3, SLC52A1, SLC6A17, SLC6A9, SLC7A11, SLC7A14, SLC7A5, SLFN12, SLFN5, SMAD3, SMAD7, SMIM3, SMOX, SMS, SMYD2, SNAPC4, SNTB1, SNX18, SNX29, SOCS2, SOCS3, SORBS2, SORCS2, SOST, SOWAHB, SOWAHC, SOX14, SOX15, SOX5, SOX7, SP140, SPAG1, SPARC, SPATA18, SPATA2L, SPATS2L, SPP1, SPRED3, SPRTN, SQSTM1, SRGAP1, SRRD, SSH1, SSH2, ST14, ST3GAL1, ST8SIA2, STAC, STARD13, STC2, STEAP1B, STEAP3, STK10, STK17A, STK32B, STK36, STK40, STON1-GTF2A1L, STON2, STX11, STX12, STX18, STXBP5L, STYK1, SULF2, SULT1C4, SUSD5, SUSD6, SVEP1, SVIL, SYCP2L, SYK, SYNC, SYNE3, SYNJ2, SYNM, SYT16, SYT9, SYTL1, SYTL2, SYTL5, TAC1, TAFA2, TAGLN, TAGLN2, TANC1, TAP1, TBX1, TBX5, TCEAL7, TCF25, TCIM, TDRD7, TENM2, TENM4, TES, TFAP2C, TFPI, TFPI2, TGFB1, TGFB1I1, TGFBI, TGM4, THBS1, THOC5, THSD1, THSD7A, TIMP3, TIMP4, TLL2, TLN1, TLNRD1, TLR3, TLR4, TLR6, TM4SF18, TM6SF1, TM7SF3, TMC1, TMCC1, TMEFF2, TMEM117, TMEM127, TMEM131L, TMEM132A, TMEM154, TMEM171, TMEM184A, TMEM229B, TMEM234, TMEM236, TMEM40, TMEM41B, TMEM43, TMEM62, TMEM63A, TMEM71, TMEM87B, TMPRSS11D, TMPRSS11E, TNC, TNFAIP1, TNFAIP2, TNFAIP6, TNFRSF10A, TNFRSF10B, TNFRSF10C, TNFRSF10D, TNFRSF11A, TNFRSF11B, TNFRSF12A, TNFRSF14, TNFRSF19, TNFSF15, TNIP3, TNS1, TNS4, TOE1, TOM1L2, TOR4A, TOX2, TP53BP1, TP53I11, TP53I3, TP53INP1, TPCN2, TPM1, TPM2, TPM4, TRAK2, TRAM2, TRAPPC14, TREM2, TRH, TRIB3, TRIM22, TRIM3, TRIM35, TRIM5, TRIM54, TRIM8, TRIML2, TRIO, TRIP6, TRMU, TRPM8, TSKU, TSLP, TSNAXIP1, TSPAN11, TSPYL4, TTC12, TTC29, TTC39A, TTC7B, TTLL11, TUBA1A, TUBA1C, TUBB2A, TUBB3, TUBB6, TUFT1, TWIST1, TXNDC9, TXNRD2, TYMS, UBALD2, UBASH3B, UBE2J1, UCP1, UFD1, UFM1, ULBP1, ULBP2, UNC13C, UNC45B, UNC5B, UPB1, UPP1, UROS, USP40, USP53, USP54, UTP14A, UXS1, VASP, VAV3, VCL, VGF, VGLL2, VGLL3, VIL1, VIM, VOPP1, VPS41, VSTM1, VSTM2L, VTI1A, VWA1, VWCE, WARS1, WDFY2, WDR1, WDR45, WDR77, WEE1, WNK4, WNT3, WNT5A, WNT7A, WNT9A, WT1, WWC3, XKR3, XKR4, YBX3, ZAR1, ZBED11, ZBTB7C, ZC3H12A, ZC3H12C, ZDHHC16, ZDHHC21, ZDHHC9, ZEB1, ZFHX3, ZFP57, ZFPM1, ZFPM2, ZFYVE26, ZHX1, ZMAT3, ZMIZ2, ZMPSTE24, ZNF112, ZNF235, ZNF283, ZNF347, ZNF365, ZNF37A, ZNF383, ZNF468, ZNF469, ZNF488, ZNF512B, ZNF552, ZNF561, ZNF583, ZNF596, ZNF597, ZNF611, ZNF621, ZNF658, ZNF662, ZNF697, ZNF70, ZNF701, ZNF780B, ZNF79, ZNF790, ZNF860, ZSCAN5A, ZWILCH, ZYX

Column: ACEL-25-e70838-s004.xlsx-figS2G-NPC-up-DS
Genes (1884): A2M, AAK1, ABCA12, ABCA8, ABCA9, ABCB9, ABCC10, ABHD14B, ABHD2, ABHD4, ABI3BP, ABL2, ABLIM2, ABLIM3, ACACA, ACHE, ACLY, ACOT1, ACOT2, ACOT9, ACOX1, ACOX2, ACTA1, ACTA2, ACTC1, ACTG1, ACTG2, ACTN1, ACTN2, ACTN4, ACVR1, ACVRL1, ADAM12, ADAM19, ADAM23, ADAM33, ADAM9, ADAMTS12, ADAMTS14, ADAMTS15, ADAMTS17, ADAMTS2, ADAMTS3, ADAMTS4, ADAMTS5, ADAMTS6, ADAMTS8, ADAMTS9, ADAMTSL4, ADARB1, ADCY7, ADCY9, ADGRA2, ADGRB2, ADGRD1, ADGRG6, ADGRL3, ADM, ADPRHL1, ADRA1D, ADRA2A, ADRB2, AEBP1, AFF1, AFF4, AGAP1, AGL, AGO2, AGO3, AGPAT3, AGTR1, AHI1, AHNAK, AHNAK2, AHR, AJAP1, AKAP12, AKAP13, AKAP6, AKAP9, AKT3, ALAD, ALCAM, ALDH1A1, ALDH1A2, ALDH1A3, ALDH1L2, ALK, ALMS1, ALPK1, ALPK2, ALPK3, ALS2, AMIGO2, AMOT, AMOTL1, AMOTL2, ANGPT1, ANGPTL2, ANGPTL7, ANK2, ANK3, ANKIB1, ANKRD17, ANKRD44, ANKRD50, ANLN, ANO3, ANO4, ANO6, ANOS1, ANTXR1, ANTXR2, ANXA1, ANXA11, ANXA2, ANXA3, ANXA4, ANXA6, AOC3, AP2B1, APAF1, APBA1, APC, APLN, APOBEC2, APOBEC3C, APOBEC3F, APOBEC3G, APOD, APOE, APOL6, APOOL, APP, AR, ARAP3, ARFGEF2, ARFGEF3, ARHGAP1, ARHGAP10, ARHGAP18, ARHGAP21, ARHGAP24, ARHGAP26, ARHGAP28, ARHGAP42, ARHGAP6, ARHGDIB, ARHGEF12, ARHGEF28, ARHGEF6, ARID5B, ARL10, ARMC2, ARMH4, ARPP21, ARSA, ARSB, ARSD, ARSG, ARSJ, ART3, ASAP1, ASAP2, ASB4, ASCC3, ASH1L, ASIC2, ASS1, ASTN1, ASXL2, ASXL3, ATF6, ATF7, ATF7IP, ATG2B, ATM, ATOH8, ATOSB, ATP10D, ATP1A2, ATP1B2, ATP1B4, ATP2A1, ATP2B1, ATP2B4, ATP7B, ATP8A1, ATP8B1, ATP8B2, ATP8B4, ATRN, ATXN1, AVPR1A, AXL, B3GALNT1, B3GALT2, B3GNT9, B4GALNT3, B4GALT1, BACE1, BACE2, BBOX1, BCAN, BCAR3, BCHE, BCL9L, BDKRB2, BDNF, BECN1, BICC1, BICD1, BIRC6, BLTP1, BLVRB, BMP1, BMP2K, BMP4, BMP5, BMPR2, BNC2, BNIP3, BOC, BOD1L1, BOK, BPTF, BRCA2, BRWD1, BST1, BTG2, BTN2A1, BTN2A2, C10orf71, C11orf87, C1QTNF6, C1R, C1orf105, C1orf115, C1orf216, C22orf23, C6orf89, CA12, CABYR, CACNA1C, CACNA1S, CACNA2D1, CACNA2D2, CACNB1, CALCRL, CALD1, CALHM5, CALR, CALU, CAMK1G, CAMK2D, CAMK4, CAP1, CAP2, CAPG, CAPN2, CAPN6, CAPNS1, CARMIL1, CASP4, CASP7, CASP8, CASQ2, CAV1, CAV2, CAV3, CAVIN1, CAVIN2, CAVIN3, CBL, CBR1, CBX6, CC2D2A, CCDC141, CCDC149, CCDC178, CCDC186, CCDC32, CCL2, CCN2, CCND3, CCR1, CD109, CD248, CD34, CD38, CD82, CD9, CDC42BPA, CDC50A, CDH10, CDH13, CDH15, CDH4, CDH7, CDH8, CDIN1, CDK14, CDK6, CDKL2, CDKL5, CDKN1A, CDKN2A, CDKN2B, CDON, CEACAM1, CELF2, CEMIP, CEMIP2, CEP112, CEP126, CEP170, CEP290, CEP350, CERCAM, CERKL, CFAP126, CFAP410, CFH, CFLAR, CGNL1, CHD2, CHD6, CHD8, CHD9, CHN2, CHPF, CHPF2, CHRNA1, CHRNB1, CHRND, CHRNG, CHST11, CHST3, CHSY3, CILP, CIMAP3, CKAP4, CKM, CLCA2, CLCC1, CLCN4, CLDN1, CLDN11, CLEC1A, CLEC9A, CLSTN2, CLTC, CLU, CMKLR1, CMYA5, CNN1, CNTN1, CNTN4, CNTN6, CNTNAP1, CNTNAP5, COBL, COBLL1, COL11A1, COL12A1, COL14A1, COL15A1, COL16A1, COL19A1, COL1A1, COL1A2, COL27A1, COL3A1, COL4A1, COL4A2, COL4A5, COL5A1, COL5A2, COL5A3, COL6A1, COL6A2, COL8A1, COPA, COPG1, COPS7A, COPZ2, CORO2A, COX6A1, CPA4, CPD, CPEB4, CPLANE1, CPNE8, CPQ, CRABP2, CREB3L1, CREB3L2, CREB5, CREBBP, CRELD1, CRELD2, CRIM1, CRYBG3, CSDC2, CSF1, CSGALNACT1, CSGALNACT2, CSPG4, CSRNP3, CSRP1, CSTB, CTNNA3, CTNND1, CTSL, CXCL12, CXCL14, CYB5R1, CYBRD1, CYP1A1, CYP1B1, CYP4X1, CYP51A1, DAAM2, DAB1, DAB2, DACT1, DACT2, DAG1, DBNDD1, DCBLD2, DCC, DCHS1, DCHS2, DCN, DDAH1, DDR2, DDX6, DDX60, DDX60L, DENND2C, DENND4A, DENND5B, DEPP1, DES, DGKA, DGKH, DGKI, DICER1, DIP2A, DIP2B, DIP2C, DIRAS2, DISC1, DKK2, DKK3, DLC1, DLG2, DLGAP1, DLK1, DMD, DMXL1, DNAAF9, DNAJB2, DNAJC13, DNAJC3, DNASE1, DOCK10, DOCK2, DOCK3, DOCK5, DOCK7, DOCK8, DOCK9, DOK7, DOP1A, DOP1B, DPP4, DPP7, DRAM1, DSC2, DSC3, DSCAM, DSCAML1, DSG2, DST, DYNC1H1, DYNC1I1, DYNC2H1, DYNLT3, DYRK1A, DYSF, DZIP1, EBF2, ECE1, ECM1, ECM2, EDA2R, EDEM3, EDIL3, EDN1, EDNRA, EEA1, EEF1A1, EFCAB14, EFNB2, EFR3A, EGFL6, EGFL7, EGFR, EGLN3, EHD2, EHD3, EIF2AK2, EIF2AK4, EIF4A2, EIF4G3, ELF1, ELF4, ELL2, EMC1, EMCN, EMILIN3, EMP1, EMP3, ENDOD1, ENG, ENO3, ENOX1, ENPP1, ENPP2, ENPP6, ENTPD4, ENTPD7, EP300, EP400, EPDR1, EPG5, EPHA2, EPHA4, EPS8, EPSTI1, ERAP1, ERBB3, ERC1, ERCC6, ERCC6L2, ERMP1, ESYT2, EVC, EVI5, EXOC3L2, EXT1, EXT2, F11R, F2R, F2RL2, FABP3, FAM111A, FAM114A1, FAM124A, FAM13A, FAM13C, FAM161B, FAM162B, FAM20C, FAM228B, FAM241A, FAR2, FAS, FAT1, FAT2, FAT3, FAT4, FAXDC2, FBLN5, FBN1, FBN2, FBP2, FBXL2, FBXO32, FBXW8, FCGRT, FER, FES, FGD4, FGF1, FGF14, FGF7, FHDC1, FHIP2B, FHL1, FIBIN, FIGN, FILIP1, FILIP1L, FKBP14, FKBP1A, FKBP9, FKTN, FLNB, FLNC, FLRT2, FLT1, FMN1, FMNL3, FN1, FNDC3B, FNDC5, FNIP1, FOXK1, FOXN3, FOXS1, FRAS1, FREM2, FRMD3, FRMD4A, FRMD7, FRY, FRZB, FSTL1, FTH1, FTO, FURIN, FXYD5, FYCO1, FZD1, FZD4, FZD5, FZD8, GABARAP, GABARAPL1, GABPB2, GAL3ST4, GALC, GALNT10, GALNT11, GALNT18, GALNT2, GALNT5, GARNL3, GASK1B, GATAD2B, GBF1, GBP1, GBP3, GDF5, GDF6, GDF7, GEM, GFOD1, GFPT1, GGCX, GGT5, GHR, GIT2, GJA5, GJD2, GJD4, GLB1, GLG1, GLI3, GLIPR1, GLIPR2, GLRX, GLT8D2, GMPR, GNAI1, GNAI2, GNE, GNL3L, GNPTAB, GNS, GOLGA2, GOLGA3, GOLGA4, GOLGB1, GOLIM4, GON4L, GPC4, GPC6, GPNMB, GPR107, GPR153, GPR155, GPR161, GPR176, GPR180, GPR37, GPRASP1, GPRC5A, GPRIN3, GPX3, GPX7, GPX8, GRAMD2B, GREM1, GRIA1, GRIA4, GRIK2, GRIN2D, GRN, GSN, GSTK1, GSTM2, GSTM3, GUCY1A2, GUCY1B1, GXYLT2, GYS1, H2AC25, H2BC12, H3-3A, H6PD, HACE1, HAPLN1, HBEGF, HBP1, HCFC1R1, HCLS1, HDAC9, HDLBP, HEBP1, HECTD1, HECTD4, HEG1, HELZ, HEMK2, HEPH, HERC1, HERC2, HGF, HHAT, HIF3A, HIPK3, HIVEP1, HIVEP2, HK1, HLCS, HLX, HMBOX1, HMCN1, HMGCL, HNMT, HOMER2, HOOK3, HRC, HS3ST4, HS6ST3, HSP90B1, HSPA13, HSPA4L, HSPA5, HSPB1, HSPB3, HSPB7, HSPG2, HTRA1, HTT, IAH1, ICAM1, ICOSLG, IDUA, IFI16, IFIT1, IFIT3, IFITM2, IFITM3, IFNAR1, IFNGR2, IGF1, IGF1R, IGF2, IGF2BP3, IGF2R, IGFBP4, IGFBP5, IGFBP7, IGFN1, IGSF3, IKZF2, IL10RB, IL11RA, IL13RA1, IL17B, IL1R1, IL1RAP, IL1RAPL1, IL1RAPL2, IL32, IL6R, IL6ST, IL7R, IMMP2L, INHBA, INKA2, INO80D, INPP4B, INPP5D, INSR, INSYN2B, IP6K3, IQCN, IQGAP1, IQGAP2, IQSEC3, IRAG1, ISLR2, ITGA1, ITGA11, ITGA4, ITGA5, ITGA6, ITGA8, ITGAV, ITGB1, ITGB3, ITGB5, ITGB6, ITGBL1, ITM2C, ITPR1, ITPRIPL2, ITSN1, ITSN2, JAG2, JAK1, JAK3, JAKMIP2, JMJD1C, JPH1, JPH2, JPH4, JSRP1, KANK1, KATNAL1, KCNA2, KCNA4, KCNAB1, KCNB2, KCND2, KCNE3, KCNE5, KCNH1, KCNIP1, KCNIP2, KCNJ15, KCNJ3, KCNJ6, KCNMA1, KCTD1, KDELR3, KDM5A, KIAA0319L, KIAA1217, KIAA1614, KIAA1671, KIAA1755, KIDINS220, KIF13B, KIFAP3, KIFC3, KIRREL1, KITLG, KLF12, KLF2, KLF4, KLF5, KLF7, KLHDC8B, KLHL30, KLHL31, KLHL40, KLHL41, KMT2C, KMT2D, KREMEN2, KRT19, KRT80, LACC1, LAMA2, LAMA4, LAMB1, LAMB2, LAMB3, LAMC1, LATS1, LATS2, LAYN, LCOR, LDB3, LDLR, LDLRAP1, LEFTY2, LGALS1, LGI1, LGR4, LHFPL2, LHFPL6, LIMCH1, LIMS2, LIPA, LMCD1, LMNA, LMO7, LMOD1, LMOD3, LNPEP, LOX, LOXL1, LOXL2, LOXL3, LOXL4, LPIN3, LPL, LPP, LRFN5, LRIG2, LRIG3, LRP1, LRP10, LRP1B, LRP6, LRRC3, LRRC39, LRRC3B, LRRC7, LRRC8C, LRRN1, LRRN3, LRTM1, LSP1, LSS, LTBP2, LTBP3, LTBR, LTN1, LURAP1L, LY6H, LYPD1, LYPD6, LYPD6B, LYST, LZTS3, MAB21L1, MACF1, MAGEA4, MAGI2, MAML2, MAN1A1, MAN1A2, MAN2A1, MAN2A2, MAN2B1, MAN2B2, MAP1A, MAP1B, MAP1LC3A, MAP2, MAP3K1, MAP3K20, MAP3K6, MAP3K7CL, MAP4, MAPK11, MAPRE3, MARK1, MAST4, MATN2, MAVS, MBD5, MBNL2, MCAM, MCHR1, MCM3AP, MDN1, ME1, ME3, MECOM, MED13, MED13L, MED14, MEF2C, MEF2D, MEGF8, MEOX2, MET, MGA, MGAT4C, MGLL, MGP, MICA, MICAL1, MICAL2, MICAL3, MID1, MID2, MIDEAS, MIGA1, MITF, MKI67, MLIP, MME, MMP14, MMP16, MMP19, MMP2, MMP25, MN1, MORC4, MOXD1, MPDZ, MPP4, MPRIP, MPZL1, MPZL3, MRLN, MRTFB, MSC, MSN, MSRB3, MSTN, MSX2, MT-ATP6, MT-ATP8, MT-CO1, MT-CO2, MT-CYB, MT-ND4, MT-ND4L, MT-ND5, MT-ND6, MTCL2, MTMR10, MTOR, MTR, MTURN, MTUS1, MUC15, MUSK, MVP, MXRA5, MYBPC1, MYBPC2, MYBPH, MYCBP2, MYD88, MYH10, MYH2, MYH3, MYH7, MYH8, MYH9, MYL1, MYL11, MYL12B, MYL4, MYL9, MYLK4, MYMK, MYO18A, MYO18B, MYO1C, MYO5A, MYO6, MYO7A, MYO9A, MYOCD, MYOD1, MYOF, MYOG, MYOM1, MYOM3, MYORG, MYOT, MYOZ1, MYOZ2, MYPN, MYRIP, NAALADL2, NACAD, NALCN, NAP1L5, NAV1, NAV2, NAV3, NBEA, NBEAL1, NBPF1, NCAM2, NCKAP1L, NCKAP5, NCOA1, NCOA2, NCOA3, NCOR2, NCR3LG1, NCSTN, NDST4, NDUFV3, NEB, NECTIN3, NEFH, NEK11, NEO1, NEXN, NF1, NFASC, NFAT5, NFE2L1, NFIB, NFIC, NFIX, NGF, NHS, NIBAN1, NIBAN2, NID2, NIN, NIPAL2, NIPAL4, NKTR, NLGN4Y, NMI, NMNAT1, NMRK2, NNMT, NOMO1, NOMO2, NOMO3, NOTCH2, NOTCH3, NPAS3, NPFFR2, NPNT, NPR2, NPR3, NPTN, NQO1, NR2C2, NR3C1, NR4A2, NRCAM, NRG1, NRK, NRP1, NRP2, NSD1, NSG1, NT5E, NTM, NTN1, NTN4, NTNG1, NUMBL, NXPE3, NYAP1, NYNRIN, OBSCN, ODAM, OGDHL, OGFRL1, OGN, OLFM2, OLFML2A, OLFML2B, OLFML3, OPHN1, OPRL1, OPTN, OSBP, OSMR, OST4, OSTF1, OXR1, P2RY1, P3H1, P4HA1, P4HA2, P4HB, PACS1, PACSIN1, PAG1, PALLD, PALM2AKAP2, PALMD, PAMR1, PAPPA, PAPSS2, PARD3B, PARM1, PARP14, PARP9, PARVA, PAX3, PCDH10, PCDH17, PCDH19, PCDH7, PCDH9, PCDHGA10, PCDHGB4, PCDHGB6, PCDHGB7, PCED1B, PCLO, PCNT, PCNX1, PCNX2, PCOLCE, PCP4, PCSK1, PCSK5, PCSK7, PCYOX1, PDCD1LG2, PDE1C, PDE4DIP, PDE7B, PDE9A, PDGFRB, PDGFRL, PDIA3, PDIA4, PDIA5, PDLIM1, PDLIM2, PDLIM7, PDPR, PDZD2, PEAK1, PEAR1, PEG10, PERP, PFKL, PFKP, PGBD5, PHACTR2, PHC3, PHF11, PHF3, PHIP, PHLDA3, PHLDB1, PHLDB2, PIEZO1, PIEZO2, PIGP, PIK3CG, PIK3R2, PIKFYVE, PINK1, PITPNM3, PITX1, PITX2, PLA2R1, PLAC9, PLAU, PLAUR, PLCB1, PLCB4, PLCD1, PLCD4, PLCE1, PLCL1, PLD1, PLD3, PLEKHA1, PLEKHA2, PLEKHH2, PLEKHM3, PLOD1, PLOD2, PLVAP, PLXDC2, PLXNA2, PLXNA4, PLXNB2, PLXNC1, PLXND1, PMP22, PMS2, POFUT1, POFUT2, POFUT3, POFUT4, POGLUT3, POLH, POMK, POPDC1, POSTN, POTEF, PPARGC1A, PPFIA4, PPIC, PPP1R12B, PPP1R3B, PPP1R9A, PPP3CC, PRAF2, PRAG1, PRDM11, PRELP, PRICKLE2, PRKAR1B, PRKCA, PRKCE, PRKCH, PRKCQ, PRKDC, PRMT2, PROCR, PRPH2, PRR14L, PRRC2B, PRRC2C, PRRT4, PRRX1, PRRX2, PRSS12, PRSS23, PRUNE2, PSD3, PSMA6, PTCHD4, PTGDS, PTGFRN, PTGIS, PTH1R, PTPDC1, PTPN11, PTPN14, PTPN21, PTPN3, PTPRD, PTPRG, PTPRJ, PTPRM, PTPRT, PTPRU, PTTG1IP, PTX3, PVALB, PXDN, QNG1, RAB11FIP5, RAB17, RAB27B, RAB30, RAB32, RAB3B, RAB5B, RABGAP1, RABGAP1L, RAG1, RAI14, RALGAPB, RAMP2, RANBP2, RAP2A, RAPGEF2, RAPGEF4, RAPH1, RAPSN, RARB, RASAL2, RASGRF1, RASSF4, RASSF9, RBFOX1, RBL2, RBM20, RBM24, RBM43, RBMS2, RBP7, RCAN1, RCAN3, RCSD1, RECK, RELL1, RELN, REV3L, RFTN1, RGS5, RGS9, RHBDD1, RHBDF2, RHOB, RHOBTB1, RHOBTB3, RHOC, RIC1, RIN2, RINL, RIOX2, RMND1, RNF135, RNF144B, RNF169, RNF213, RNF43, ROBO1, ROBO2, ROBO4, ROCK1, ROCK2, ROR1, RPL10A, RPL31, RPL34, RPL36AL, RPL41, RPS12, RPS15, RPS27A, RPS6KA3, RPSA2, RRAS, RRBP1, RSPO3, RSU1, RTL10, RTN1, RUNX1, RUNX1T1, RUSC2, RYR1, S100A10, S100A11, S1PR5, SAMD4A, SAMD5, SAMD8, SAMD9, SASH1, SBF2, SCAF11, SCARA3, SCARB2, SCGN, SCN1A, SCN2A, SCN2B, SCN4B, SCN8A, SCN9A, SCRN1, SCUBE1, SCUBE2, SCYL3, SDC3, SDC4, SDHAF4, SEC22B, SEC24D, SEC31A, SECISBP2L, SEL1L, SELENOM, SELENOP, SEMA3A, SEMA3C, SEMA3D, SEMA3E, SEMA3F, SEMA4F, SEMA4G, SEMA5A, SERINC5, SERPINB6, SERPINE1, SERPINE2, SERPINF1, SERPING1, SERPINI1, SERTAD2, SERTAD4, SETBP1, SETD2, SETD7, SETX, SEZ6L2, SFXN3, SGCA, SGCB, SGCD, SGCE, SGIP1, SH2D4A, SH3D19, SH3PXD2A, SH3RF3, SH3TC2, SHC1, SHISA3, SHISA4, SHPRH, SHROOM3, SIL1, SIPA1L1, SIPA1L2, SIX1, SLC12A4, SLC12A6, SLC15A2, SLC16A4, SLC16A5, SLC16A7, SLC17A5, SLC1A1, SLC20A2, SLC22A3, SLC23A2, SLC24A1, SLC24A3, SLC25A30, SLC25A43, SLC30A4, SLC35D2, SLC35E3, SLC37A1, SLC38A10, SLC38A4, SLC39A13, SLC40A1, SLC44A3, SLC46A3, SLC48A1, SLC5A3, SLC60A2, SLC6A17, SLC7A7, SLC8A1, SLC9D1, SLCO3A1, SLFN12, SLFN5, SLIT2, SLIT3, SLITRK1, SLITRK4, SLITRK5, SLX4, SMAD7, SMARCA2, SMCR8, SMG1, SMIM11, SMOC2, SMPD1, SMPX, SMURF2, SMYD1, SNPH, SNTB1, SNTB2, SNX19, SNX29, SOD1, SOHLH2, SON, SORBS1, SORBS2, SORCS2, SORT1, SOSTDC1, SP100, SP110, SP140L, SPAG17, SPARC, SPARCL1, SPATA18, SPATS2L, SPEN, SPIB, SPOCD1, SPOCK1, SPON2, SPP1, SPTAN1, SPTB, SPTBN1, SPTLC3, SPX, SRGAP1, SRL, SRPX, SRPX2, SRRM2, SSC5D, SSH1, SSPN, ST6GAL2, ST6GALNAC5, STAC3, STARD8, STARD9, STAT2, STEAP1B, STEAP3, STEAP4, STING1, STK17A, STK17B, STOML1, STON1, STS, STX3, STXBP5, SUCO, SULF1, SULT1E1, SUMF1, SUSD1, SUSD5, SVEP1, SVIL, SWAP70, SYN2, SYNC, SYNE1, SYNE2, SYNE3, SYNJ1, SYNJ2BP, SYNPO2L, SYTL2, SYTL4, SYTL5, SZT2, TAF1, TAGLN, TANC1, TANC2, TAOK1, TAOK3, TBC1D12, TBC1D2B, TBC1D8B, TBC1D9, TBXA2R, TCAF1, TCEA3, TCEAL3, TCP11L1, TCTA, TDRD1, TEAD1, TENM1, TENM3, TENM4, TENT5A, TEP1, TES, TET1, TET2, TGFB1, TGFB1I1, TGFBR3, TGM2, THBS1, THBS2, THBS3, THRA, THRB, THSD4, THSD7A, THY1, TIAM2, TIMP2, TIMP3, TINAGL1, TJP1, TLL1, TLL2, TLN1, TLN2, TLR4, TM4SF1, TMBIM1, TMCC3, TMED8, TMEM106A, TMEM108, TMEM120B, TMEM196, TMEM200A, TMEM204, TMEM214, TMEM59L, TMEM63C, TMEM72, TMF1, TMOD1, TMOD3, TMPPE, TMSB4X, TMT1A, TMTC1, TMTC3, TNC, TNFAIP3, TNFRSF10D, TNFRSF1B, TNFSF12, TNFSF18, TNFSF4, TNIK, TNIP3, TNMD, TNN, TNNC1, TNNC2, TNNI1, TNNI2, TNNT2, TNNT3, TNRC6B, TNRC6C, TNS1, TNS3, TOM1L1, TOM1L2, TOR1AIP1, TOX, TP53BP1, TP53INP1, TP53INP2, TP63, TPCN1, TPM1, TPM2, TPM3, TPP1, TPR, TRAF5, TRAF6, TRAK2, TRAM2, TRANK1, TRAPPC10, TRDN, TRIM14, TRIM16, TRIM22, TRIM38, TRIM44, TRIM54, TRIM55, TRIM56, TRIM63, TRIM68, TRIM72, TRIM9, TRIO, TRIP11, TRIP12, TRPA1, TRPC6, TRPV2, TRRAP, TSPAN4, TSPAN7, TSPAN9, TSPO, TSPYL5, TTBK2, TTC28, TTC3, TTLL1, TTLL7, TTN, TTYH2, TUBA1C, TUBA4A, TUBB2A, TUBG2, TUFT1, TULP4, TXLNB, TXNRD3, UACA, UBE2H, UBE4A, UBR3, UBR4, UGGT1, UGGT2, UGP2, UNC45B, UNC5C, UQCRB, URB1, USF3, USP24, USP34, USP37, USP53, USP9X, USP9Y, UTP20, UTRN, UXS1, VANGL1, VCL, VEGFC, VGLL2, VGLL3, VILL, VIT, VMO1, VPS13B, VPS13C, VPS13D, VPS26C, VPS53, VSTM4, VWA1, WASHC2C, WBP1L, WDFY3, WDR44, WDR7, WFDC1, WIF1, WIPI1, WNK1, WNK4, WNT2B, WNT5A, WNT5B, WNT9A, WWC2, XIRP2, XRN1, XYLT1, ZBED6, ZBTB37, ZBTB4, ZBTB47, ZC3H12C, ZC3HAV1, ZC3HAV1L, ZDHHC14, ZEB2, ZFC3H1, ZFHX3, ZFHX4, ZFP41, ZFYVE1, ZFYVE26, ZHX3, ZMAT3, ZNF106, ZNF132, ZNF135, ZNF154, ZNF16, ZNF221, ZNF25, ZNF264, ZNF382, ZNF397, ZNF426, ZNF436, ZNF503, ZNF608, ZNF619, ZNF621, ZNF658, ZNF665, ZNF671, ZNF681, ZNF70, ZNF804B, ZNF805, ZNF827, ZNF841, ZNF843, ZNFX1, ZSCAN20, ZSWIM8, ZZEF1
